Gene lists read by software from the paper's tables and supplementary files (Rummagene). Names were converted to human gene symbols, whatever the organism studied; row order is not kept.

Genes (154): ACP1, ACTN1, ACTN4, AHNAK, AIFM1, AKR1B10, ALDH3A2, ATP1A1, ATP2A2, ATP5F1A, ATP5PO, ATXN2L, CAD, CAPRIN1, CCAR2, CCT2, CCT3, CCT4, CCT5, CCT6A, CCT7, CCT8, CKAP4, CLTC, COPA, CUL5, CYFIP1, CYFIP2, DDX1, DDX17, DDX23, DDX5, DDX6, DLD, DNAJA1, DNLZ, DPYSL2, DYNC1H1, EEF1A1, EEF1D, EFTUD2, EIF3F, EIF3L, EPRS1, EWSR1, FASN, FLNA, FLNB, FLNC, H1-10, H1-5, HNRNPA2B1, HNRNPC, HNRNPH1, HNRNPH3, HNRNPUL1, HSP90AA1, HSP90AB1, HSP90B1, HSPA1A, HSPA2, HSPA8, HSPA9, HSPB1, HSPD1, HSPH1, IARS1, KRT19, KRT7, KRT75, KRT81, LASP1, LMNA, LONP1, LRRFIP1, LSM12, MAP1B, MOV10, MRPL11, MRPL12, MRPL37, MRPL43, MRPS18B, MYH4, MYH9, MYL12A, MYL12B, NCBP1, NCBP2, NCKAP1, NONO, NOP2, NUFIP2, OGDH, P4HB, PABPC1, PCBP1, PCBP2, PDIA6, PFDN2, PGAM5, PHB1, PKM, PRDX3, PRKDC, PRPF8, RACK1, RARS1, RBM14, RBM25, RBMS1, RBMX, RNF213, RO60, RRBP1, RUVBL1, RUVBL2, SEPTIN7, SEPTIN9, SET, SF3B3, SHFL, SLC25A5, SLC25A6, SLC3A2, SLC7A5, SNRNP200, SNRNP70, SNRPA1, SNRPD2, SNRPF, SPTAN1, SPTBN1, SRRM2, SSB, TAGLN2, TCP1, TIMM50, TJP1, TUBA1B, TUBA1C, TUBA4A, TUBB, TUBB2A, TUBB4B, TXNDC5, UBAP2L, VBP1, VCP, WASF2, YBX1, YBX3, YTHDF3, YWHAG
Column: ppat.1006892.s007.xlsx-Sheet1-S2_Table_siRNA_pool_sequences_used_in_Fig_3A
Caption: **S2 Table**  siRNA pool sequences used in Fig 3A.(XLSX)  Click here for additional data file

Genes (232): ABI1, ABI2, ACACA, ACACB, ACP1, ACTA1, ACTA2, ACTB, ACTC1, ACTG1, ACTG2, ACTN1, ACTN4, AHNAK, AHNAK2, AIFM1, AKR1B10, ALDH3A2, ANXA2, ATP1A1, ATP2A2, ATP5F1A, ATP5PO, ATXN2L, CAD, CAPRIN1, CCAR2, CCT2, CCT3, CCT4, CCT5, CCT6A, CCT7, CCT8, CKAP4, CLTC, COPA, CUL5, CYFIP1, CYFIP2, DCD, DDX1, DDX17, DDX23, DDX5, DDX6, DLD, DLST, DNAJA1, DNLZ, DPYSL2, DYNC1H1, ECH1, EEF1A1, EEF1D, EFTUD2, EIF3F, EIF3L, EPRS1, EWSR1, FASN, FLNA, FLNB, FLNC, GRPEL1, H1-10, H1-2, H1-3, H1-4, H1-5, H4C1, HAGH, HNRNPA2B1, HNRNPC, HNRNPH1, HNRNPH3, HNRNPK, HNRNPUL1, HSP90AA1, HSP90AB1, HSP90B1, HSPA1A, HSPA1L, HSPA2, HSPA5, HSPA6, HSPA8, HSPA9, HSPB1, HSPD1, HSPH1, IARS1, KRT19, KRT75, KRT81, LASP1, LMNA, LONP1, LRRFIP1, LSM12, MAP1B, MCCC1, MCCC2, MOV10, MRPL11, MRPL12, MRPL37, MRPL43, MRPS18B, MYH4, MYH9, MYL12A, MYL12B, NCBP1, NCBP2, NCKAP1, NONO, NOP2, NUFIP2, OGDH, P4HB, PABPC1, PC, PCBP1, PCBP2, PCCA, PCCB, PCMT1, PDIA6, PFDN2, PGAM5, PHB1, PKM, PRDX1, PRDX3, PRKDC, PRPF40A, PRPF8, PSMA6, PSMA7, PSMB5, PSMB6, PSMC2, PSMD11, PSMD13, RACK1, RARS1, RBM14, RBM25, RBMS1, RBMX, RNF213, RO60, RPA1, RPL11, RPL12, RPL18, RPL18A, RPL19, RPL23, RPL23A, RPL27A, RPL29, RPL3, RPL30, RPL7, RPL7A, RPLP0, RPS11, RPS13, RPS14, RPS16, RPS17, RPS18, RPS19, RPS2, RPS25, RPS27A, RPS28, RPS3, RPS3A, RPS4X, RPS6, RPS8, RPS9, RPSA, RRBP1, RUVBL1, RUVBL2, SEPTIN7, SEPTIN9, SET, SF3B3, SFPQ, SHFL, SLC25A5, SLC25A6, SLC3A2, SLC7A5, SNRNP200, SNRNP70, SNRPA1, SNRPD2, SNRPF, SPTAN1, SPTBN1, SRRM2, SSB, SSBP1, TAGLN2, TCP1, TIMM50, TJP1, TUBA1A, TUBA1B, TUBA1C, TUBB, TUBB2A, TUBB4B, TXN, TXNDC5, UBA52, UBAP2L, UBB, UBC, VBP1, VCP, WASF2, YBX1, YBX3, YTHDF3, YWHAG
Column: ppat.1006892.s006.xlsx-Sheet1-Unnamed_1
Caption: Fig 2C and **S1 Table**  Complete list of host-cell proteins identified in pull down samples with spectral count of 2 or higher.(XLSX)  Click here for additional data file

Paper: PMC5834214
